Paper: PMC4378994
Source: Rummagene, which extracts columns of genes from supplementary tables. Genes are given as human symbols even where the study used another organism, and not in the table's order.

Column: pone.0116668.s005.xlsx-miR103_vs_neg1_216_genes_up-Symbol
Caption: **S5 Table**  Differentially expressed genes after transfections.(XLSX)  Click here for additional data file
Genes (177): ACLY, ADAM9, ADH5, ALDH1B1, ANGPT1, ANKLE2, ANKRD46, ANLN, ARL1, ATP6V1C1, ATP9A, AURKA, B4GALT1, BMPER, BUB3, CADM1, CAPRIN1, CCDC80, CD59, CDK19, CHSY3, CLIP4, CNOT7, CNST, COG3, COL11A1, COL4A2, CORO1C, CRK, CRY1, CTNNAL1, CTPS1, CXCL8, DACT1, DDX10, DDX18, DERL1, DHX40, DHX9, DIO2, DOCK10, DPY19L1, DRAM1, DSP, EGR2, ELOA, EOGT, EP400, ERCC5, ESYT2, ETS1, FAM217B, FAT1, FILIP1L, FLNB, FNDC3A, G3BP2, GABPA, GBP1, GOLT1B, GOPC, GRB10, GREM1, HEATR5B, HIF1A, HMGCR, IFIT2, IL7R, ILF3, ITGA1, ITPRID2, KATNAL1, KCNMA1, KIF23, KIF5B, KLC1, KLHL9, LZTFL1, MAMDC2, MAP2K4, MAP3K20, MAPK1IP1L, MARCHF4, MBTPS1, MCFD2, MET, MMP1, MSRB3, MTAP, MYO1B, MYO9A, NCAPD2, NCEH1, NCKAP1, NEDD4, NEK6, NEK7, NET1, NGRN, NOX4, NRBF2, NT5E, NTM, NUDT21, NUP153, NUP205, PAQR3, PCSK7, PDIA4, PITRM1, PLAT, PLOD2, PLS3, POLR2B, POSTN, PPP1CB, PPP3CB, PRRC1, PRRC2C, PSG9, PTGS1, PTPN1, PTPN13, RASA1, RCC2, RIOK3, RNF150, RPRD1A, RUNX1, SCAF11, SEL1L3, SERPINB7, SGCD, SH3RF1, SHROOM2, SKIC3, SLC25A24, SLC30A7, SLC36A1, SLC39A14, SLF2, SLK, SMAP1, SOCS5, SORT1, SPIRE1, SRPRA, SSR3, STAG2, STAT1, STMN1, STT3B, STX12, STX3, TARS1, TBL1XR1, TDG, TEX2, TLN1, TOMM20, TPM1, TRAF5, TSPAN2, TTL, TXNRD1, U2SURP, UBE2G1, VAMP7, VLDLR, WDFY1, WDR1, WSB1, XYLT1, YOD1, YTHDF3, ZNHIT6, ZSWIM4

Column: pone.0116668.s005.xlsx-miR103_vs_neg1_559_genes_down-Symbol
Caption: **S5 Table**  Differentially expressed genes after transfections.(XLSX)  Click here for additional data file
Genes (379): AAMDC, ABHD14A, ACOT13, ADIRF, ADISSP, AHNAK, AIP, AK1, AKR1C2, ALDOC, ALKBH7, ANAPC11, ANG, ANKRD29, ANKRD9, AP1S1, APCDD1, ARF5, ARL2, ATOX1, ATP5F1D, ATP5F1E, ATP5IF1, ATP5MC1, ATP5ME, ATP5MF, ATP6V0E1, ATP6V0E2, ATRAID, AURKAIP1, AVPI1, BACC1, BAD, BAX, BCAT2, BEX1, BEX3, BLOC1S1, BNIP3, BOLA2, BOLA3, BSCL2, C19orf53, C1orf122, C1orf50, C1orf54, CACYBP, CARHSP1, CCDC167, CCDC28B, CCDC34, CD151, CDC42EP5, CDK4, CDKN2C, CDKN3, CENPB, CFAP68, CFD, CHCHD10, CHLSN, CHMP2A, CIAO2B, CISD1, CKLF, CLEC11A, CLEC3B, COA3, COMMD1, COPZ2, COX14, COX16, COX17, COX6A1, COX7A1, COX7B, CRELD2, CRIP1, CRYAB, CTDSP1, CTXN1, CUEDC2, CUTA, CYB5A, CYBA, CYP26B1, CZIB, DBI, DBNDD2, DCTN3, DCXR, DDT, DEF8, DESI1, DGCR6, DGCR6L, DHRS3, DHRS4, DNLZ, DNPH1, DPM3, DRAP1, DYNLRB1, DYNLT2B, EBPL, ECH1, ECHS1, ECI1, EDF1, EEF1AKMT1, EIF1B, EIF3K, EMC6, ENTREP3, ERCC1, ETFB, ETFRF1, EVA1B, EXOSC1, FAM162B, FAM43A, FBL, FKBP1A, FKBP2, GAL3ST4, GALNT16, GAMT, GRN, GTF2A2, GTF2H5, GTF3C6, GUCD1, GYPC, H1-0, H1-2, H2AC18, H2AC19, H2AC20, H2AJ, H2BC12, H2BC5, HCFC1R1, HDDC2, HEBP2, HIGD1A, HIGD2A, HINT2, HLA-B, HSPB2, HSPB3, HSPB6, HSPE1, ID2, IFI27L1, IFI27L2, IFI6, IFITM1, IFTAP, IGFBP4, INKA1, KLHDC8B, KRT10, LAGE3, LAMA5, LAMTOR2, LAMTOR4, LAMTOR5, LARP6, LGALS3, LSM10, LSM2, LSM5, LY6E, LY96, LYPLAL1, MAP1LC3A, MAP4K2, MCRIP1, MCTS1, MDK, METTL5, MGLL, MGMT, MGST2, MICOS13, MMP11, MORN2, MPV17, MRPL11, MRPL17, MRPL20, MRPL21, MRPL22, MRPL23, MRPL24, MRPL36, MRPL40, MRPL51, MRPL53, MRPL54, MRPL55, MRPS15, MRPS17, MRPS18C, MRPS24, MRPS33, MSRB2, MTCP1, MTHFS, MYL6B, MYL9, NAA38, NAXE, NBL1, NDUFA12, NDUFA13, NDUFA2, NDUFA6, NDUFA8, NDUFB10, NDUFB3, NDUFB6, NDUFB7, NDUFB9, NDUFS3, NDUFS4, NENF, NHP2, NINJ1, NME3, NME4, NMRAL1, NOSIP, NPM3, NSMCE1, NUDCD2, OAF, OCEL1, OSR2, PAFAH1B3, PAPPA, PCBD1, PDCD2, PEBP1, PEG10, PEMT, PHF5A, PHLDA3, PHPT1, PLAAT4, PLAC9, PLPP1, PMM1, POLE4, POLR1D, POLR2F, POLR2G, POLR2H, POLR2I, POLR2L, POP5, PPIH, PPP2R3C, PRICKLE4, PSMB10, PSMB5, PSMB9, PSME2, PTGIS, PTMS, PTTG1, PXMP2, PYCARD, RABAC1, RAC2, RBIS, RBX1, REX1BD, RNASEK, RNF181, RPA3, RPAIN, RPL13, RPL14, RPL17, RPL23A, RPL26L1, RPL34, RPL39L, RPLP0, RPLP1, RPP21, RPS21, RPS29, RTL8A, RTRAF, S100A11, S100A13, S100A3, SCAMP3, SCAND1, SCO2, SERF1B, SF3B5, SF3B6, SFT2D1, SIVA1, SKIC8, SMIM19, SMPD1, SNRNP25, SNRPC, SNRPF, SNRPN, SNURF, SNX21, SRM, STX8, SUGCT, SUN2, SVBP, SWI5, TAF10, TAGLN2, TARBP2, TBCB, TCEA3, TCEAL3, TECR, THEM6, THYN1, TLCD5, TLE5, TMEM126A, TMEM14A, TMEM179B, TMEM205, TMEM216, TMEM219, TMEM250, TMEM256, TMEM45A, TMEM51, TMEM91, TMUB1, TOMM5, TOMM6, TP53I13, TPMT, TRAPPC1, TRAPPC2L, TRAPPC5, TRIAP1, TRIOBP, TRPT1, TSPO, TWIST2, UBE2D4, UBE2F, UBL5, UFC1, UQCC2, UQCR10, UQCRB, UXT, VAMP5, VKORC1, VPS28, VSIR, WDR83OS, WHR1, YBEY, YIF1B, ZDHHC4, ZMAT2, ZMAT5, ZMYM6, ZNF428, ZNHIT1

Column: pone.0116668.s005.xlsx-moR103_vs_neg1_117_genes_up-Symbol
Caption: **S5 Table**  Differentially expressed genes after transfections.(XLSX)  Click here for additional data file
Genes (92): ADH5, APP, ARMCX1, ASPH, BOD1, CADM1, CCNC, CCND3, CDK19, CLCC1, CMBL, CNDP2, COBLL1, CREBRF, CRK, DDX18, DHCR7, DKK1, DRAM1, DYNLT3, EIF3B, ERCC5, FAM217B, FRAT2, G3BP2, GABPA, GAS6, GBA1, GPBP1, GPSM2, GRB10, GYG2, HBP1, HOXA9, HSPA2, IL17RB, ITSN1, KIT, KLC1, LBH, LZTFL1, MAMDC2, MAMLD1, MAP3K20, MCL1, MEGF6, MMD, MSRB3, NEK6, NEK7, NGRN, NRBF2, NTN4, OPN3, PCSK7, PDIA4, PLS3, PNMA8A, PNRC2, PRAG1, PRICKLE1, PTPN1, RASD1, RCC2, RDH10, RNF150, SECISBP2, SERPINB7, SESN1, SFRP1, SH2D5, SNCAIP, SOCS2, SRPRA, STAG2, STMN1, STOM, STX3, SUSD1, TDG, TFAP2A, TNPO1, TP53INP1, TSC22D2, VAMP4, VAMP7, VGLL4, VLDLR, WDR1, WNT2B, WSB1, ZNHIT6

Column: pone.0116668.s005.xlsx-moR103_vs_neg1_592_genes_down-Symbol
Caption: **S5 Table**  Differentially expressed genes after transfections.(XLSX)  Click here for additional data file
Genes (383): AAMDC, ACOT13, ADIRF, AHNAK, AK2, ALDH4A1, ANAPC11, ANG, ANTKMT, ARSB, ATOX1, ATP2B4, ATP5F1D, ATP5F1E, ATP5IF1, ATP5MC1, ATP5ME, ATP5MF, ATP5MJ, ATP5PF, ATP6V1F, ATRAID, AURKAIP1, BLOC1S1, BLVRA, BOLA2, BOLA3, BUD23, C12orf57, C19orf53, C1orf122, C1orf50, C1orf53, C1orf54, CALR, CARHSP1, CBR3, CCDC167, CCDC28B, CCDC34, CCL2, CDC26, CDKN3, CENPW, CEP15, CFAP68, CFD, CHCHD10, CHCHD5, CHIC2, CHMP2A, CIAO1, CIAO2B, CISD1, CKLF, CKS1B, CKS2, CLEC11A, CLEC2D, CLEC3B, CLSTN1, CMC2, CMTM6, CNIH4, CNPY2, COA1, COA3, COMMD1, COMMD4, COMMD7, COMMD8, COPRS, COPZ2, COX14, COX16, COX17, COX6A1, COX7A1, COX7B, CRIP1, CRIP2, CRIPT, CSTF3, CTCFL, CTHRC1, CUTA, CYBA, CYP26B1, CYP4V2, DBI, DCTN3, DCTN6, DCTPP1, DDT, DEF8, DESI1, DNLZ, DNPH1, DNTTIP1, DPM3, DPY30, DR1, DRAP1, DYNLL2, DYNLRB1, DYNLT2B, DYRK4, EBPL, EDF1, EIF1AY, EIF3K, ELOC, EMC6, ENY2, ERH, ERLIN2, ETFB, EXOSC1, FABP5, FAM43A, FBL, FDX2, FIS1, FKBP2, FKBP3, FLYWCH2, FXYD5, G3BP1, GAMT, GEMIN6, GLRX, GNG5, GTF2A2, GTF2H5, GTF3C6, H2AC18, H2AJ, HACD1, HCFC1R1, HIGD2A, HINT2, HSPB3, HSPE1, IFI27L1, IFI27L2, IFI6, IFITM1, IFT25, IFTAP, IKBIP, ISG15, ITGAE, KRT10, LAGE3, LAMA5, LAMTOR2, LAMTOR4, LAMTOR5, LARP6, LGALS3, LSM10, LSM2, LSM5, LSM7, LY6E, LY96, MAGOH, MCTS1, MCUB, MDK, MEA1, MED31, METTL5, MGLL, MGMT, MGST1, MGST2, MICOS13, MLLT11, MORN2, MOXD1, MPC2, MRPL11, MRPL14, MRPL17, MRPL18, MRPL20, MRPL21, MRPL22, MRPL23, MRPL24, MRPL27, MRPL33, MRPL36, MRPL40, MRPL41, MRPL51, MRPL53, MRPL54, MRPL55, MRPS15, MRPS17, MRPS18C, MRPS24, MRPS33, MSRB2, MT1X, MTCP1, MTHFS, MYL6B, NAA10, NAA38, NAXE, NBL1, NDUFA12, NDUFA13, NDUFA2, NDUFA6, NDUFA7, NDUFA8, NDUFAB1, NDUFAF2, NDUFB10, NDUFB3, NDUFB6, NDUFB7, NDUFB9, NDUFC1, NDUFS4, NDUFS7, NEDD8, NENF, NES, NHP2, NME1-NME2, NME2, NME3, NME4, NPM3, NUDCD2, NUDT1, NUDT11, NXT1, OAF, OIP5, OLFML1, PAXX, PCBD1, PDCD5, PDLIM7, PEG10, PHF5A, PHPT1, PIGP, PIN1, PLAAT4, PLAC9, PLAUR, PLGRKT, PLP2, PNKD, PNPO, POLR1D, POLR1H, POLR2F, POLR2G, POLR2I, PON2, POP5, PPDPF, PPIH, PPP1R14A, PRC1, PRICKLE4, PRPF19, PRUNE2, PSMA3, PSMB10, PSMB9, PSME2, PTGIS, PTGS1, PTMS, PTTG1, PXMP2, PYCARD, RAB13, RAB5IF, RABAC1, RASSF2, RBIS, RBX1, REEP5, RER1, REX1BD, RNASEK, RNF181, RPA3, RPF2, RPL14, RPL26L1, RPL29, RPL34, RPL39L, RPLP1, RPP21, RPP25L, RPP40, RPS15A, RPS21, RPS24, RPS26, RPS7, S100A11, S100A13, S100A3, SCAND1, SDC4, SDF2L1, SELENOK, SELENOW, SERF1B, SF3B5, SF3B6, SIVA1, SLC11A2, SMIM19, SNRNP25, SNRPB2, SNRPC, SNRPF, SNU13, SS18L2, SSBP1, STX8, SUN2, SUPT16H, SWI5, TAF10, TAP1, TBCB, THYN1, TIMM10, TIMM17B, TIMM23, TIMP3, TLCD5, TMEM126A, TMEM147, TMEM160, TMEM179B, TMEM205, TMEM256, TNFAIP6, TOMM5, TOMM6, TOP2A, TRAPPC1, TRAPPC2L, TRAPPC5, TRIOBP, TSPO, UBE2C, UBE2E1, UBE2L6, UBL5, UPF2, UQCC2, UQCR10, UQCRB, UQCRH, UROS, UXT, VAMP5, VKORC1, WASHC3, WDR83OS, YBEY, YIF1A, ZMAT2, ZMYM6, ZNF428, ZNHIT1

Column: pone.0116668.s006.xlsx-45_common_genes_up-Symbol
Caption: (**S6 Table**)  Enriched Gene Ontologies.(XLSX)  Click here for additional data file
Genes (37): ADH5, CADM1, CDK19, CRK, DDX18, DRAM1, ERCC5, FAM217B, G3BP2, GABPA, GRB10, KLC1, LZTFL1, MAMDC2, MAP3K20, MSRB3, NEK6, NEK7, NGRN, NRBF2, PCSK7, PDIA4, PLS3, PTPN1, RCC2, RNF150, SERPINB7, SRPRA, STAG2, STMN1, STX3, TDG, VAMP7, VLDLR, WDR1, WSB1, ZNHIT6

Column: pone.0116668.s006.xlsx-353_common_genes_down-Symbol
Caption: (**S6 Table**)  Enriched Gene Ontologies.(XLSX)  Click here for additional data file
Genes (226): AAMDC, ACOT13, ADIRF, AHNAK, ANAPC11, ANG, ATOX1, ATP5F1D, ATP5F1E, ATP5IF1, ATP5MC1, ATP5ME, ATP5MF, ATRAID, AURKAIP1, BLOC1S1, BOLA2, BOLA3, C19orf53, C1orf122, C1orf50, C1orf54, CARHSP1, CCDC167, CCDC28B, CCDC34, CDKN3, CFAP68, CFD, CHCHD10, CHMP2A, CIAO2B, CISD1, CKLF, CLEC11A, CLEC3B, COA3, COMMD1, COPZ2, COX14, COX16, COX17, COX6A1, COX7A1, COX7B, CRIP1, CUTA, CYBA, CYP26B1, DBI, DCTN3, DDT, DEF8, DESI1, DNLZ, DNPH1, DPM3, DRAP1, DYNLRB1, DYNLT2B, EBPL, EDF1, EIF3K, EMC6, ETFB, EXOSC1, FAM43A, FBL, FKBP2, GAMT, GTF2A2, GTF2H5, GTF3C6, H2AC18, H2AJ, HCFC1R1, HIGD2A, HINT2, HSPB3, HSPE1, IFI27L1, IFI27L2, IFI6, IFITM1, IFTAP, KRT10, LAGE3, LAMA5, LAMTOR2, LAMTOR4, LAMTOR5, LARP6, LGALS3, LSM10, LSM2, LSM5, LY6E, LY96, MCTS1, MDK, METTL5, MGLL, MGMT, MGST2, MICOS13, MORN2, MRPL11, MRPL17, MRPL20, MRPL21, MRPL22, MRPL23, MRPL24, MRPL36, MRPL40, MRPL51, MRPL53, MRPL54, MRPL55, MRPS15, MRPS17, MRPS18C, MRPS24, MRPS33, MSRB2, MTCP1, MTHFS, MYL6B, NAA38, NAXE, NBL1, NDUFA12, NDUFA13, NDUFA2, NDUFA6, NDUFA8, NDUFB10, NDUFB3, NDUFB6, NDUFB7, NDUFB9, NDUFS4, NENF, NHP2, NME3, NME4, NPM3, NUDCD2, OAF, PCBD1, PEG10, PHF5A, PHPT1, PLAAT4, PLAC9, POLR1D, POLR2F, POLR2G, POLR2I, POP5, PPIH, PRICKLE4, PSMB10, PSMB9, PSME2, PTGIS, PTMS, PTTG1, PXMP2, PYCARD, RABAC1, RBIS, RBX1, REX1BD, RNASEK, RNF181, RPA3, RPL14, RPL26L1, RPL39L, RPLP1, RPP21, RPS21, S100A11, S100A13, S100A3, SCAND1, SERF1B, SF3B5, SF3B6, SIVA1, SMIM19, SNRNP25, SNRPC, SNRPF, STX8, SUN2, SWI5, TAF10, TBCB, THYN1, TLCD5, TMEM126A, TMEM179B, TMEM205, TMEM256, TOMM5, TOMM6, TRAPPC1, TRAPPC2L, TRAPPC5, TRIOBP, TSPO, UBL5, UQCC2, UQCR10, UQCRB, UXT, VAMP5, VKORC1, WDR83OS, YBEY, ZMAT2, ZMYM6, ZNF428, ZNHIT1

Column: pone.0116668.s006.xlsx-moR_72_unique_genes_up-Symbol
Caption: (**S6 Table**)  Enriched Gene Ontologies.(XLSX)  Click here for additional data file
Genes (56): APP, ARMCX1, ASPH, BOD1, CCNC, CCND3, CLCC1, CMBL, CNDP2, COBLL1, CREBRF, CRK, DHCR7, DKK1, DYNLT3, EIF3B, FRAT2, GAS6, GBA1, GPBP1, GPSM2, GYG2, HBP1, HOXA9, HSPA2, IL17RB, ITSN1, KIT, LBH, MAMLD1, MCL1, MEGF6, MMD, NTN4, OPN3, PNMA8A, PNRC2, PRAG1, PRICKLE1, RASD1, RDH10, SECISBP2, SESN1, SFRP1, SH2D5, SNCAIP, SOCS2, STOM, SUSD1, TFAP2A, TNPO1, TP53INP1, TSC22D2, VAMP4, VGLL4, WNT2B

Column: pone.0116668.s006.xlsx-moR_239_unique_genes_down-Symbol
Caption: (**S6 Table**)  Enriched Gene Ontologies.(XLSX)  Click here for additional data file
Genes (163): AHNAK, AK2, ALDH4A1, ANTKMT, ARSB, ATP2B4, ATP5MJ, ATP5PF, ATP6V1F, BLVRA, BUD23, C12orf57, C1orf53, CALR, CBR3, CCL2, CDC26, CENPW, CEP15, CHCHD5, CHIC2, CIAO1, CKS1B, CKS2, CLEC2D, CLSTN1, CMC2, CMTM6, CNIH4, CNPY2, COA1, COMMD4, COMMD7, COMMD8, COPRS, CRIP2, CRIPT, CSTF3, CTCFL, CTHRC1, CYP4V2, DCTN6, DCTPP1, DNTTIP1, DPY30, DR1, DYNLL2, DYRK4, EIF1AY, ELOC, ENY2, ERH, ERLIN2, FABP5, FDX2, FIS1, FKBP3, FLYWCH2, FXYD5, G3BP1, GEMIN6, GLRX, GNG5, HACD1, IFT25, IKBIP, ISG15, ITGAE, LSM7, MAGOH, MCUB, MEA1, MED31, MGST1, MLLT11, MOXD1, MPC2, MRPL14, MRPL18, MRPL27, MRPL33, MRPL41, MT1X, NAA10, NDUFA7, NDUFAB1, NDUFAF2, NDUFC1, NDUFS7, NEDD8, NES, NHP2, NME1-NME2, NME2, NUDT1, NUDT11, NXT1, OIP5, OLFML1, PAXX, PDCD5, PDLIM7, PIGP, PIN1, PLAUR, PLGRKT, PLP2, PNKD, PNPO, POLR1H, PON2, PPDPF, PPP1R14A, PRC1, PRPF19, PRUNE2, PSMA3, PTGS1, PXMP2, RAB13, RAB5IF, RASSF2, REEP5, RER1, RPF2, RPL29, RPL34, RPP25L, RPP40, RPS15A, RPS24, RPS26, RPS7, SDC4, SDF2L1, SELENOK, SELENOW, SF3B6, SIVA1, SLC11A2, SNRPB2, SNU13, SS18L2, SSBP1, SUPT16H, TAP1, TIMM10, TIMM17B, TIMM23, TIMP3, TMEM147, TMEM160, TNFAIP6, TOP2A, TSPO, UBE2C, UBE2E1, UBE2L6, UPF2, UQCRH, UROS, WASHC3, YIF1A

Column: pone.0116668.s006.xlsx-miR_171_unique_genes_up-Symbol
Caption: (**S6 Table**)  Enriched Gene Ontologies.(XLSX)  Click here for additional data file
Genes (141): ACLY, ADAM9, ALDH1B1, ANGPT1, ANKLE2, ANKRD46, ANLN, ARL1, ATP6V1C1, ATP9A, AURKA, B4GALT1, BMPER, BUB3, CAPRIN1, CCDC80, CD59, CHSY3, CLIP4, CNOT7, CNST, COG3, COL11A1, COL4A2, CORO1C, CRY1, CTNNAL1, CTPS1, CXCL8, DACT1, DDX10, DERL1, DHX40, DHX9, DIO2, DOCK10, DPY19L1, DSP, EGR2, ELOA, EOGT, EP400, ESYT2, ETS1, FAT1, FILIP1L, FLNB, FNDC3A, GBP1, GOLT1B, GOPC, GREM1, HEATR5B, HIF1A, HMGCR, IFIT2, IL7R, ILF3, ITGA1, ITPRID2, KATNAL1, KCNMA1, KIF23, KIF5B, KLHL9, MAP2K4, MAPK1IP1L, MARCHF4, MBTPS1, MCFD2, MET, MMP1, MTAP, MYO1B, MYO9A, NCAPD2, NCEH1, NCKAP1, NEDD4, NET1, NOX4, NT5E, NTM, NUDT21, NUP153, NUP205, PAQR3, PITRM1, PLAT, PLOD2, PLS3, POLR2B, POSTN, PPP1CB, PPP3CB, PRRC1, PRRC2C, PSG9, PTGS1, PTPN13, RASA1, RIOK3, RPRD1A, RUNX1, SCAF11, SEL1L3, SGCD, SH3RF1, SHROOM2, SKIC3, SLC25A24, SLC30A7, SLC36A1, SLC39A14, SLF2, SLK, SMAP1, SOCS5, SORT1, SPIRE1, SSR3, STAT1, STT3B, STX12, TARS1, TBL1XR1, TEX2, TLN1, TOMM20, TPM1, TRAF5, TSPAN2, TTL, TXNRD1, U2SURP, UBE2G1, WDFY1, XYLT1, YOD1, YTHDF3, ZSWIM4

Column: pone.0116668.s006.xlsx-miR_206_unique_genes_down-Symbol
Caption: (**S6 Table**)  Enriched Gene Ontologies.(XLSX)  Click here for additional data file
Genes (163): ABHD14A, ADISSP, AIP, AK1, AKR1C2, ALDOC, ALKBH7, ANKRD29, ANKRD9, AP1S1, APCDD1, ARF5, ARL2, ATP6V0E1, ATP6V0E2, AVPI1, BACC1, BAD, BAX, BCAT2, BEX1, BEX3, BNIP3, BSCL2, CACYBP, CCDC28B, CD151, CDC42EP5, CDK4, CDKN2C, CENPB, CHLSN, CRELD2, CRYAB, CTDSP1, CTXN1, CUEDC2, CYB5A, CZIB, DBNDD2, DCXR, DGCR6, DGCR6L, DHRS3, DHRS4, ECH1, ECHS1, ECI1, EEF1AKMT1, EIF1B, EMC6, ENTREP3, ERCC1, ETFRF1, EVA1B, EXOSC1, FAM162B, FKBP1A, GAL3ST4, GALNT16, GRN, GUCD1, GYPC, H1-0, H1-2, H2AC19, H2AC20, H2BC12, H2BC5, HCFC1R1, HDDC2, HEBP2, HIGD1A, HLA-B, HSPB2, HSPB6, ID2, IGFBP4, INKA1, KLHDC8B, LYPLAL1, MAP1LC3A, MAP4K2, MCRIP1, MMP11, MPV17, MRPL20, MRPS33, MYL9, NDUFS3, NINJ1, NMRAL1, NOSIP, NSMCE1, OCEL1, OSR2, PAFAH1B3, PAPPA, PDCD2, PEBP1, PEMT, PHLDA3, PLPP1, PMM1, POLE4, POLR2H, POLR2L, PPP2R3C, PSMB5, RAC2, REX1BD, RPAIN, RPL13, RPL17, RPL23A, RPL34, RPLP0, RPS29, RTL8A, RTRAF, SCAMP3, SCAND1, SCO2, SFT2D1, SKIC8, SMPD1, SNRPN, SNURF, SNX21, SRM, SUGCT, SVBP, TAGLN2, TARBP2, TCEA3, TCEAL3, TECR, THEM6, THYN1, TLE5, TMEM14A, TMEM216, TMEM219, TMEM250, TMEM45A, TMEM51, TMEM91, TMUB1, TP53I13, TPMT, TRIAP1, TRPT1, TWIST2, UBE2D4, UBE2F, UFC1, VPS28, VSIR, WHR1, YBEY, YIF1B, ZDHHC4, ZMAT5

Column: pone.0116668.s007.xlsx-targets-utr3_7mer_seed_matches_1-7nt_2-8_nt
Caption: (Table 7, **S7 Table**)  Predicted targets.(XLSX)  Click here for additional data file
Genes (29): ACOT13, AHNAK, ATOX1, ATP5IF1, CARHSP1, CDKN3, COX14, CYP26B1, DCTN3, DEF8, DESI1, EDF1, FAM43A, H2AJ, LAGE3, MRPL22, MRPS18C, MRPS24, NDUFS4, NENF, NUDCD2, PEG10, POLR2G, RPS21, SUN2, TLCD5, UQCC2, VKORC1, ZMAT2

Column: pone.0116668.s007.xlsx-targets-Unnamed_2
Caption: (Table 7, **S7 Table**)  Predicted targets.(XLSX)  Click here for additional data file
Genes (45): ATP5F1E, AURKAIP1, BOLA3, CCDC28B, CISD1, COMMD1, CYBA, CYP26B1, DCTN3, DEF8, DESI1, DNLZ, DYNLRB1, EXOSC1, GTF2H5, HSPE1, LY6E, MGST2, MICOS13, MRPL40, MRPL51, MSRB2, NBL1, NDUFB10, NDUFB9, NME4, NUDCD2, OAF, PEG10, POLR2F, RABAC1, RPL14, RPL34, SNRPC, STX8, SUN2, THYN1, TMEM126A, TOMM5, TRAPPC1, TRAPPC2L, TRIOBP, UQCC2, VKORC1, WDR83OS

Column: pone.0116668.s007.xlsx-targets-Unnamed_4
Caption: (Table 7, **S7 Table**)  Predicted targets.(XLSX)  Click here for additional data file
Genes (43): ALDH4A1, ARSB, ATP2B4, BLVRA, CALR, CEP15, CHCHD5, CHIC2, CLSTN1, CMC2, CMTM6, COA1, COMMD4, CRIPT, DCTN6, DNTTIP1, DR1, EIF1AY, ERLIN2, FIS1, G3BP1, MED31, MRPL27, NUDT11, PDCD5, PLP2, PNPO, PRC1, PRUNE2, PTGS1, RASSF2, REEP5, RER1, RPF2, RPS24, SDC4, SLC11A2, SUPT16H, TAP1, TIMM23, TIMP3, TOP2A, UBE2E1

Column: pone.0116668.s007.xlsx-targets-Unnamed_6
Caption: (Table 7, **S7 Table**)  Predicted targets.(XLSX)  Click here for additional data file
Genes (30): AK2, CBR3, CENPW, CHCHD5, CHMP3, CLSTN1, CMTM6, COA1, DR1, DYNLL2, ENY2, FDX2, G3BP1, GLRX, LSM7, MT1X, NDUFS7, OIP5, PIGP, PLAUR, PNKD, PNPO, RASSF2, RER1, SLC11A2, SNRPB2, SUPT16H, UBE2C, UPF2, UROS

Column: pone.0116668.s007.xlsx-targets-Unnamed_8
Caption: (Table 7, **S7 Table**)  Predicted targets.(XLSX)  Click here for additional data file
Genes (9): CNRIP1, CRYAB, CX3CR1, ERCC1, HEBP2, LYPLAL1, NDUFS3, TMEM219, UBE2D4

Column: pone.0116668.s007.xlsx-targets-Unnamed_10
Caption: (Table 7, **S7 Table**)  Predicted targets.(XLSX)  Click here for additional data file
Genes (50): ADISSP, ANKRD29, APCDD1, ARL2, ATP6V0E2, BCAT2, BNIP3, CD151, CMC4, CNRIP1, CTDSP1, CX3CR1, DBNDD2, DGCR6, DGCR6L, ENTREP3, ERCC1, ETFRF1, FKBP1A, HEBP2, HIGD1A, ISY1, KLHDC8B, LYPLAL1, MAP4K2, MCRIP1, MRPL13, PAPPA, PEMT, PHLDA3, PLPP1, PMM1, POLE4, PPP2R3C, RPAIN, RPL13, RPLP0, SMPD1, TAGLN2, TARBP2, TCEA3, TMEM219, TMEM250, TMEM51, TRIAP1, TWIST2, UBE2D4, UBE2F, VSIR, YIF1B
